Paper: PMC12084003 (part 2 of 2)
Source: Rummagene, which extracts columns of genes from supplementary tables. Genes are given as human symbols even where the study used another organism, and not in the table's order.

Column: mmc2.xlsx-Figure_S3G-Upregulated_in_High-ROS_NPC_vs_low-ROS_NPC
Genes (1953): GSDMB, RHOC, NXPE3, EPS8L2, GAS2L3, ANO10, NUFIP2, OXR1, PCDHGB7, CYP3A4, ITM2C, PCGF5, CEPT1, VANGL2, PIP5KL1, PDPN, PLCB1, TDRP, BLVRB, HSD17B11, NUDT7, GSN, HAX1, C20orf203, SH2D3C, EVI5, MYEF2, LRRC19, GADD45B, MYO6, CAPS2, NOAZFP, NABP1, LSMEM1, ULBP1, TMEM59L, FAM8A1, SORBS2, WWTR1, CDHR1, GDPD1, COL5A2, TET1, PCK2, VIM, PRRC1, PJA2, ASS1, TMEM192, ATP11B, ADCY5, LGMN, LAMP3, CES3, SERINC1, VIPAS39, GABARAP, SDK2, PDP2, TBC1D26, THAP6, RPS19, H2BC21, SPIRE1, NRN1, TSLIG2, RUNX3, ZNF709, PIK3IP1, KLHL5, GSTM4, CDKN1A, CLIP4, ENTPD4, DIRAS2, TMC7, PHC3, PKD1L2, ZFAND1, STX3, ABCG4, PTCHD4, BMP8B, DOK6, SH3BP4, PYGO1, SMAD9, CACNG7, CEBPB, SDK1, AHCYL2, ZNF518A, ZBTB10, TRAPPC6B, FBXO22, AMZ2, TSC22D1, TAPBP, UBASH3B, YPEL5, LRRC7, PCDHGC3, KIF5B, ACTN2, LRP2, SENP7, EPHX1, S100A16, GNAO1, CTBS, BAIAP2, BST2, WSB1, ARMH4, ISCU, SWT1, TUT7, ACHE, KDELR1, BBS2, UFM1, MAPK13, EXPH5, TRAF5, ZNF846, CDK18, ATAD1, LGALS3BP, CDH8, CD44, RETREG1, ABCD2, CAPRIN2, POLR1D, YPEL2, ACSS3, VAT1, LAMA2, ACVR1, ATP6V1D, PCDHGA10, THRB, GADD45A, ARSG, ZNF736, PTPDC1, LRP1, WWC1, FRRS1L, COQ8A, MROH1, PPIC, LMOD1, AVL9, DUSP15, METTL15, IGBP1, SRPK2, SGCB, RPS27L, PTEN, EFR3A, C7orf57, DGKE, TMEM161B, FIG4, ELK3, ZNF563, IDS, RNF19A, IQUB, NDRG4, ZNF91, CCDC38, LIMS1, ATF3, KDM4C, PRODH, FAHD2B, GPR137C, PTPRM, ZFAND6, USP9X, DNAJB9, TAB3, PREPL, RAB3GAP2, CHRNA4, ATP2B4, ATXN2L, CAMSAP2, RBM24, SLC26A5, C1orf52, MID2, CRYAB, CDC40, AHCYL1, RASGRP4, TBC1D5, SLC8B1, SYCP2L, SNX13, GPR17, SLC44A5, SNCA, GPR137B, KHDC3L, SERTAD2, GRK3, SLC25A25, NR4A1, SNPH, HMGCL, DNAJC6, CELSR1, LFNG, ACBD7, OSGIN2, CD164, GDI1, ABCB6, MAN2C1, RC3H1, TMEM8B, KPNA5, RNF13, SERINC4, RHOQ, LPCAT4, CPNE3, LONRF2, ARHGAP21, SQSTM1, SPRYD7, SNX24, GDF15, ZNF529, PDE4A, IFITM1, ZNF621, ZMAT3, FXR1, EIF2S3, YBX3, HSD17B12, IGFBP5, PLS3, CCDC191, CCDC183, KAZN, SLC46A3, TPCN1, DENND2D, MPC1, NRBP2, CD46, MTMR3, NR2F1, ZC2HC1A, PIK3C2A, TMEM106B, MRC2, OPLAH, SCN3A, TXLNB, SNX32, DNAJB2, UHMK1, NGFR, ANKRD6, ALDH1L2, TRIQK, TMEM69, RNF14, UVSSA, OSBPL1A, NMRK2, SPATA7, AKAP11, CAPS, IKZF2, BKGD, TICAM1, KBTBD3, ACBD4, ATP8B3, REEP2, ZHX2, SLC44A2, EAF1, SPP1, MCAM, ZNF138, KIAA1958, MAP1B, ADGRA2, WASL, PRSS23, ERO1B, ZNF555, SNX2, USO1, PTBP3, HERC6, MEIOB, PPM1H, MAN2B2, NADK2, B4GALT4, CPM, CAPN7, FOS, FOXO1, EIF1, ITM2B, LITAF, ALG10B, SLC16A7, CARS1, RND2, MAN2A2, DPH6, POC1B, PLEKHG5, TNFRSF10D, PTPRH, ADAMTS3, MIGA1, ALDH6A1, ANKFN1, DDR2, DAAM1, CASK, MYO15B, ACKR4, BTN3A1, EMD, EEA1, HMBOX1, RAB7A, PROB1, TRAF6, TAS2R31, EPHX2, JMY, MTMR11, WSB2, MOSPD2, SPECC1, FGFR1OP2, RTN4RL1, RNF19B, ARHGAP5, PANK3, SLC2A12, XRN1, SLC43A2, DNAJB14, ACSS2, MAN1A1, KLHL24, PRDM1, EFNA1, ZNF585A, HADHB, CX3CL1, SDHAF4, DUSP16, DHRS3, IL13RA2, PHF1, RAB5A, UBTD1, MBTPS2, DNHD1, ZNF680, CNOT6L, SLFN5, KLHDC10, TMEM42, CCDC159, FGGY, DNAH10, SCN4A, UNC79, BCAM, ZMYM5, CXCR6, LYNX1, CCNH, DGKH, NOL4L, NDFIP1, ADCYAP1R1, MSMO1, DEPTOR, DENND4A, STOM, TNFRSF19, VAMP4, ZBTB20, ELFN2, CREBRF, SOX9, UBE2H, APOL2, PRAG1, IQGAP2, SLC27A1, ZNF844, NR1D1, GPM6B, NAALAD2, HSDL2, TMEM131, ELK4, CCPG1, FADS3, CALCOCO1, XPR1, NPR3, NRP2, SKAP2, CDO1, MGAT4A, GALNT8, NBEA, LRP10, SMAD5, ZBTB44, HIF3A, CEP85L, CD70, DKK3, AKAP8L, AEBP2, CXXC5, CPEB1, FMN1, MICA, SGK2, RAB6A, GLIS3, CRB2, EEF1A1, IL6ST, MEST, N4BP2L1, MXI1, C1orf54, ARHGEF3, PRKCG, CRELD1, HMOX1, BTG2, TMEM63C, ACCS, FGF11, GFPT1, ACTA2, ZFP36L1, VWA5A, YIPF4, BEND7, CHMP5, TNRC6B, CHIC1, ZFYVE16, GOT1, BAIAP3, IL3RA, TATDN3, ARL5B, LONRF1, PRKAG2, DOP1A, DLG4, SIAE, CCDC32, SULF2, OPA1, PPP3CB, ERLEC1, MXRA7, FBXO8, GFRA1, RASA3, TMTC2, DGKB, STRA6, GRIN2B, DYM, FOXN3, ARHGAP29, GNG12, PABPC1, SORBS1, B4GALNT3, TWF1, RPRD1A, SAP25, SEZ6L2, CLPX, TMEM54, GALNT2, PLXDC2, MTX3, PHLDB3, EXOC8, ATP6AP2, MASP1, RAB3C, KCNA7, KCNJ2, IFRD1, ZNF175, CCP110, TVP23B, SPARC, GPCPD1, HERC3, MEIOC, STARD4, GATAD1, NECTIN3, CDC42EP1, GDAP2, WIPF1, BHLHE40, PHF21A, TFAP2E, TSHZ2, TRIB3, GSTM2, PTGES, ATE1, RGS16, INHBB, RPS6KA6, HLA-B, GOLGA5, MAP9, TAPT1, TUT4, MBD5, TRMT11, SHE, C1QTNF12, SERINC5, HSD17B13, NIPAL3, SLC67A1, STX12, PDGFRB, OTUD7B, NBEAL1, KLHDC8B, GAA, TMEM256, NCKAP1, POLK, RDM1, RIT1, EVA1C, FLCN, VEGFB, IL10RB, RMND5A, TMEM64, SESN2, UBE2E2, ZFAND3, ADGRV1, RUMY1, CACUL1, SAT1, PPM1A, ZFP36L2, INPP5D, FAM234B, MDM2, ART5, SPAG8, SRPX2, ZC3H6, REEP3, RBM33, OPTN, UAP1L1, GABARAPL1, FBXO32, LNPK, MMP14, ZNF841, ZSWIM8, BACH1, EIF3F, DCAF17, GAN, TUB, SACK1G, DUSP19, P2RX3, AEBP1, SERPINB9, CMBL, ABCB7, FOSL1, SSPN, NPC2, PCLO, ELF4, ZNF805, MINDY2, SLC25A36, FBXO16, LNPEP, KLHL36, UFL1, FGF2, MYH7B, KDM7A, TACC1, GOLGA7, CLSTN3, TMEM50B, FAXDC2, BTBD8, DIP2B, BTG1, AHNAK, ZFC3H1, ZC3H12C, DNAJC21, SCN4B, CADM2, RAB29, PLCD1, UBXN1, LMAN1, ZNF382, PLXDC1, VWDE, CRIM1, TAC3, SHOC1, ZNF571, LIF, THBS4, MAFG, NUTM2F, LOXL4, TINCR, ANKRD50, APOOL, SAT2, NCOA3, CPLX3, TEP1, DNAI3, GOLGA4, CACNA1I, PRAM1, SAXO4, ACVR1B, RRAGC, MFAP4, LETMD1, RFTN2, EDNRB, ZNF397, EDIL3, GPR155, HRC, CEP97, DPP7, EPM2AIP1, LIPA, SHFL, PDE6B, CPNE8, INPP5J, MED13L, MYO9A, RABGAP1L, SLC4A5, ST6GALNAC4, PPFIBP1, ZBTB7B, CBL, AMT, ANKRD33B, MAP1LC3C, AOC2, CFAP97, AARS1, MANBA, PTP4A1, TOX, EXD3, ENDOD1, PIP4P2, PREX1, ZNF451, GEM, SEC24A, SLC39A14, SNAI3, SLC33A1, CD4, GINM1, NUDT12, ARB2A, ZNF573, IFITM10, YIPF6, TSPAN7, ALX3, SNTB1, MSS51, PHYH, ATP6V0A1, PDHX, SIRT2, SMOX, MON2, RNF146, RAB5B, SHH, RASAL2, GPR158, ANKRA2, TRIM8, EPHA2, ARHGAP32, SPATA18, MBNL2, LIMCH1, NPC1, ERCC6, NIM1K, CRABP2, NKPD1, PGM2L1, ACSS1, ADA2, GALC, TTC14, CAB39L, UVRAG, DYNC2LI1, WDR17, NEK6, HIBADH, ZNF506, MRPL10, ATP6AP1, GOLM2, RETSAT, KAT2B, EFCAB14, PROS1, ENO2, DTNA, SOCS4, FAM20A, SLC27A3, ABRAXAS1, GPM6A, SYPL1, TBL1XR1, SNAPC3, HAPLN2, PICALM, SNX14, TLCD5, NR1D2, TNFRSF10C, RAB12, CATSPERG, KNDC1, HBP1, ADPRM, DDX60L, EMC2, NDRG1, NEDD4, PARD3B, AKNA, TRIM2, WDR87, DRAXIN, SNTB2, INKA2, ASNS, SLC35D2, RIOK3, JDP2, MMP15, LRRC70, RFX4, SSR1, TPP1, MGMT, ANXA2, RNASEL, FEM1C, LSAMP, ANKRD12, HMGCLL1, ADD3, TMOD2, PRUNE2, TIPRL, RRM2B, ADAT2, RASSF4, RHBDF1, GUCA1B, PUS10, SLC30A1, AOC3, ZNF83, SPARCL1, SLC17A5, EIF4B, SYT17, CALCRL, SLC15A2, CAPN6, CIMAP3, SCAMP1, ARHGAP42, SLC5A12, FUT3, ZFP36, UQCRC2, RAB22A, CBFA2T2, RIC1, ARL6IP5, BBC3, SLC25A30, CNNM2, TAP2, EEF1A2, PPARGC1B, FBXL2, NTRK2, F2RL1, CATIP, GK5, SLC35A1, RLIM, LAMP2, SARDH, CREB3L1, SLC7A5, TNXB, MAP1LC3B, IGDCC3, PROX1, MYH14, SKIL, RSL24D1, OSGIN1, SLC71A1, KPNA1, CLCN3, EGFL6, SARAF, CTH, PGF, PAPPA, SIDT2, HLA-A, PLCL1, SNX30, PRKX, ZBTB43, ALPK3, SCG5, SERPINF1, XIAP, BTBD10, PFKFB2, CRB1, GNS, BAZ2A, LIN7C, EEF2, TAMALIN, CS, GID4, WHRN, ATP13A4, TTBK2, KCND3, APOBEC3D, MAP3K7, WDFY2, ZBED11, LRRN2, RASL12, MAF, UBL3, ZNF836, RHBDL1, ZNF449, HYCC2, ABCA2, SQOR, ANXA9, GALNT17, PODN, PLAAT3, SERPINE1, KDM5B, PIR, EHD2, NBR1, SUSD6, TRAPPC11, FBXW7, CNIH1, ITGA2B, TMEM190, DNAJB4, ABCA5, ASPDH, DNAH12, UBN2, SPOCK2, SUMF2, STK32A, GDAP1L1, ASAH1, SMIM14, SLC30A7, SP6, GPRASP1, AFTPH, HERC5, MYO16, SLC6A15, BTBD1, INTU, ATP1B2, DDX25, ME1, NAMPT, SLC13A3, SCPEP1, TSC22D3, FBXO2, ACSL6, BCAN, SORL1, SLC66A3, SLC35F5, DMXL1, CPD, FBXL20, ADGRG1, FOXK1, TMED7, ICAM1, NR3C2, BPNT2, GATAD2B, RBM20, IAPP, VLDLR, FBXL5, RABGAP1, IKZF5, RIMS3, COL1A2, PAIP2B, BTAF1, PDE1C, SIDT1, SMARCA2, ZNF711, RO60, ITGAV, EIF5A2, CYP2R1, OSTM1, RNF169, FHIT, CRYZL1, NMD3, SBDS, GRAMD1C, SLC26A7, NFAT5, RBM47, TMF1, CASTOR1, CNN1, NCOA4, SCRN1, TBC1D32, SLC16A6, EFCAB13, COL6A2, QKI, TBC1D15, HSD17B14, COX7A2L, PIGL, PPP1R16B, MERTK, LUM, ZDBF2, SRGAP1, DRC1, PRKCD, BMP7, SGCG, SH3KBP1, LGR4, TFRC, TEAD1, PLIN4, CYBRD1, SEMA5B, SCAI, AFF4, TRPV4, PCNP, EIF2D, SEMA3C, ZBTB37, RAB33B, SOX2, RUSC2, FZD9, RRAGD, STXBP1, TMEM87B, TRIM22, SFTPA2, HSPB8, ITGA6, RAD52, DOCK6, RAB9A, ADCY2, AGFG1, ZNF185, YARS1, CRY2, PSAP, STAT2, FCHO2, CEP295NL, SASH1, RAB21, CHP1, SEPSECS, ZXDA, ZNF226, CA5B, G2E3, TRIM9, SPRING1, RAD17, SLC36A4, ZNF415, TMEM68, DGKA, KATNBL1, OTUD1, CPEB4, RNF182, ABHD4, HDAC9, NCAM1, SMTNL1, GLB1, STX16, AMY2B, DORIP1, TOB1, CRIP1, BCL9L, SNX25, STX6, DDR1, MYLK3, TNFRSF10B, HMGCS1, DYNLT3, POU3F2, SCML1, LTAP1, KLF15, SMPD1, CFAP126, CLEC18A, BCAS4, SMIM30, PERP, DNAAF9, QPRT, CLASP2, ATP6V1A, ENPP5, SCARB2, EDEM3, AKAP9, RAP2A, FIGN, KIF21A, PIK3CA, SERINC3, COQ10B, EDA2R, DRAM1, PPIL4, IFNAR1, CDKL2, SLCO1C1, OAT, TGM2, MORC4, C1GALT1, EZH1, INCA1, JAK2, BLOC1S2, CD72, PLTP, STXBP5, PFKM, COL1A1, ATP8A1, BRI3, NEBL, ACER2, CCDC186, ITCH, NEU1, XPOT, RAB31, SLC35G2, ICAM5, GLS, NIPA1, INSYN2B, EXD2, SAR1B, LVRN, BCL2L13, CDS2, FBXL13, ITGA7, CDH1, UBE2V1, RFX3, SECISBP2L, RTCA, PTPN3, ERP44, RASD2, TP53INP1, RMDN1, ARHGEF4, PGAP1, IL11, CILP2, NFE2L2, TMEM225B, CCNB3, CXCL14, DBP, CRTAP, KIF27, ZNF44, CACNB4, FAM199X, TAOK1, NKX6-2, DMBX1, ATP7A, SMAD2, UNC5B, SCOC, RYBP, PPP2CB, JADE2, SPAG9, ARSK, SNRPN, RTN4, TFE3, SIL1, TSPO2, ERN1, NAPB, REEP5, WIPI1, KITLG, SAMD8, PLP1, PIKFYVE, AKT3, MAP2K5, ACTN3, SEMA3D, NPAS1, CCDC88B, CYP27A1, HEXB, PLK2, SESN3, MYOF, ATOSA, ZRANB1, PACRG, LDHD, EXOC1, HELZ, EPS15, TAP1, CCN2, IRAK2, TTYH1, KDM1B, SLC2A4, RPL35A, SYDE2, TIGAR, HEY2, SESN1, N4BP2, COL4A5, DNAH2, AKR1C1, PKDREJ, EMP1, HDAC10, ZBTB41, FRS2, TRIM66, DDIT3, SLC10A7, ZKSCAN8, HIGD1A, DNASE2, FAS, TF, DGCR6, HEXA, CFAP221, WBP2, USP45, NAT16, P4HTM, WASHC4, CPQ, LYSMD1, GRIA1, COPS2, ENPP4, CXorf38, ITPKB, HDHD2, ATG2B, TMEM38B, MOXD1, RHOT1, RAB3IL1, CAMTA2, RAB2B, LYST, RAB11FIP2, SHC2, NF1, FTL, CDH18, PXDC1, MYRF, GYG1, RFK, SLC35B3, ZKSCAN1, PPIL3, DSC3, TYW5, BMPR2, ZNF699, WDR26, DIO3, IGF2R, PPL, FZD3, CARMIL3, KIF1A, ZNF264, HMGXB3, VPS54, GRPEL2, FOXN4, MN1, TMLHE, CYSTM1, CEBPZOS, PCDHB3, PPP1R15B, CCDC163, TUBE1, MNAT1, MORC3, PPM1K, MICAL2, PDLIM5, EML2, LGI4, RINL, CSNK2A2, LRIG2, HCFC2, PTK2B, PRICKLE2, ITGB4, ASIC3, IFIH1, CDKN1B, NOA1, SHMT2, RUMY3, PXK, ZNF737, BLTP3A, NDUFB5, C22orf23, CCSER2, RNF11, IMPA1, CLDN11, CEP126, ANKRD63, SYTL1, NGEF, CALCOCO2, PRNP, POFUT2, FDFT1, CLEC4A, ZNF484, LRCH2, SPTBN4, SLIT1, CA2, HEY1, UQCC6, R3HDM2, NOMO2, MVP, PHF7, NUDT4, GULP1, BLTP3B, C1S, RAB18, FHIP2A, REL, PIDD1, TMEM130, STAT5A, IRF2BP2, APOBEC3F, BRMS1L, CHST3, H2BC5, PI15, PURA, DZIP1, NKIRAS1, BRWD1, ADAM17, GLCCI1, LEPR, SNX3, EBF1, PCDHGA12, CREB5, RASSF8, HNRNPU, LMTK3, GTF3C3, PRKAB2, DCDC2, SFXN3, THBS2, RHOBTB3, DNAH14, ZNF652, SMIM29, NLK, ATXN2, WNT7A, THNSL2, INPP1, HIPK3, CTSL, SLC9A9, SLC28A2, PTK6, CDKN2B, CCDC170, TNKS2, ATP6V1H, RENBP, NBAS, TRUB1, TMEM41B, RYR1, SNAP91, DCUN1D3, CADM4, EIF3E, RAB4A, ROBO3, COG6, ERMP1, AAK1, ZNF25, LIG4, EMP3, RGS9BP, LCOR, NFE2L1, ANKRD1, SLC7A11, IGFBP7, RICTOR, LRRTM2, HABP4, LAMB2, HEATR4, ABCA7, TESK2, WASF2, HTR1D, TM7SF3, RPL12, ORAI3, FRY, TERF2IP, PIK3CD, CPT1A, RNF150, PTCHD1, NARS1, EQTN, SPCS3, LPXN, IRS2, CSF1, PEX13, ZNF441, NLGN1, DCT, OXA1L, KCNN3, PHYKPL, DIAPH2, STYX, SNRNP48, CCDC112, EPHB1, ATOSB, NHLRC2, ITGB8, WDFY1, PLAG1, DPF3, N4BP2L2, CD274, RPS6KA2, PLA2G12A, THBS3, RAB39B, RUMY2, PLEKHM3, LDLRAD3, ZEB1, PAAF1, LRP1B, S100A10, ZSWIM6, SLC4A11, BTG3, LIFR, HHIP, SLC12A4, CAPN5, SGPP1, TH, SETD7, EIF3H, ITSN2, TAF1D, FGFR3, NAPG, HTRA1, RAB37, PURB, SCAPER, RANBP9, NADSYN1, TLCD2, TUBG2, SLC4A7, FLRT1, PPP1R3E, CDC50A, KLHL15, ILDR2, SGTB, CASD1, IDUA, ZNF467, TTC39B, XPNPEP3, FAT3, GPR173, KLHL28, ADM2, ZNF254, NPAS3, CERT1, GATM, IGDCC4, HSF2, UBE2W, NMNAT3, KLF9, SDCBP, CEP20, GPR108, ANXA4, UBA6, POLR3GL, PIWIL2, ABAT, NAV2, USP32, TMEM47, ARRDC3, TNS1, BIRC2, PALS1, MUSTN1, APOE, SCG2, XYLT1, EPOR, NR3C1, SGIP1, TVP23C, STAM2, CHMP2B, CAMLG, IMPDH2, JPH4, MORN4, NDST3, CLIP3, PLK3, GUCA1A, TNKS, DBT, GM2A, LACTB, SSBP2, SYNJ1, DPP8, IFFO2, VPS37A, TRPC1, POLH, SGSM1, GPC4, JAG1, STK3, NKAP, STN1, GALK2, DCP1B, GIPR, CXXC4, STON1, COL8A1, PGGHG, PTPRU, ITGA5, KCNT2, NEK3, SRMS, FAM135A, UST, BHLHE41, C4orf33, ERVH48-1, THAP2, CRACD, CAMK2D, FAM107A, AXL, ACAP1, CLDND1, TCEA1, SLC13A4, SEL1L, STX7, SCRG1, FNDC3B, SNX16, LZTS3, ZNF391, PPP1R3B, TMEM120A, CLCN5, DMGDH, ZBTB6, IFI27L2, STXBP3, C2, PCDH18, MISO1, FAM161B, ICA1, PTGDS, VCPIP1, FER1L5, ZBBX, PLIN5, HAP1, PTCH1, EIF4A2, CA14, H2BC15, TAX1BP1, ADAMTSL4, LATS1, STC2, WDFY3, TRPM4, MKLN1, CCDC33, RUMY4, GPR37L1, LTA4H, HERPUD1, EMC7, MYO15A, SLC60A2, BBS7, SIPA1L2, GPRC5C, CHRD, LCORL, CPEB2, TTC17, C9orf72, DNAJC3, TMEM59, DDB2, BTF3L4, CDK20, CAV2, DPH5, LRRC23, KIZ, BTN3A2, SPATA24, CRYL1, ASCC3, FKBP9, HINT3, PTAR1, AGO3, TIMP1, KLF6, MEGF10, NDFIP2, USP53, CLN8, CRX, ADSS1, CDC37L1, SLC16A14, RPL3, GPATCH2L, ADAM9, GREM2, KLF8, SCP2, CEP44, OR7D2, RUFY3, BCL6, DSCAML1, IMPG1, STK39, RBMS2, NRCAM, CDC42BPG, PHLDA3, TMEM53, TXNDC16, SAMD4A, OLFML2A, JAZF1, CCDC90B, MST1, ARHGAP36, DENND4C, PPARA, VCAM1, TOMM20, SFT2D1, PER3, TNFSF9, HRK, GAL3ST4, HADHA, XKR6, HS1BP3, MAP3K2, IRF9, LRRC58, TGFB1, PCDHB4, ACBD5, TIPARP, CYLD, TFPI2, TTC21A, VASN, EGF, EDEM1, ACSF2, RABGGTB, SHTN1, HDAC5, SETDB2, CD99, VAMP2, TMEM167B, SPINT2, MOB1B, TTYH2, FAM171B, TMEM38A, PRPF40B, ADGRB3, TRIM16, CLEC18B, ARFGAP3, ZNF433, TC2N, MLC1, JAK3, DAZAP2, TCF7L1, TMCC1, DNAJC18, CLMN, PGPEP1, PNCK, ESD, PRXL2C, EPG5, GAB2, ADAMTSL1, F11R, VWA5B1, HSPA4L, PDE3A, FOXN2, PLD3, ADAMTS14, GPD1L, VXN, ALDH1L1, LYPLAL1, TNFRSF1A, NOMO1, CLU, CFAP418, PHLDA1, LCA5, PINK1, CDKL5, CITED1, GRHL3, SEC24B, BBX, ATP6V1E1, BTN3A3, PLD6, ENPP2, COL6A1, B2M, KCNJ13, TMEM101, RNF141, ZFYVE1, MIB1, VAMP7, KLHL11, ACBD3, FGFBP3, DRAM2, TCIM, ATXN1, PRKAA2, IGIP, ITIH5, GOLGA8R, SNRNP27, LY6H, EIF2A, ARL1, TMEM91, NHSL2, NEK7, FNIP1, LGALS3, TBC1D23, RDH16, PCMTD1, TCP11L2, ZNF564, MAML2, ABCA1, LIX1L, SC5D, MSI1, ACOX1, ZNF383, ZDHHC2, IFI16, GOPC, ATF6, KCND1, FDXR, RORA, RRAS, SLC5A3, ZNF460, ARMCX1, ITGA3, KLF12, H2BC11, PNPLA8, FRMD5, PRRG1, AMN1, OSBPL6, OSBPL7, ADHFE1, TRAPPC8, HLA-E, ANGPTL3, FLNC, RHCG, HERC4, HELB, GNB4, MPIG6B, EIF1B, PMM1, CANX, AHRR, ITPRID2, KATNAL1, BCL3, SLC3A2, SCYL2, TANC1, SEMA6B, ITPRIPL2, CCNG1, RNFT2, TIMP2, FCGRT, PCDHA13, VPS13C, APOBEC3C, ATXN3, CCNB1IP1, MACIR, ZNF641, ZNF277, LIPG, CNTNAP1, LMBRD2, BEAN1, THSD4, FUT5, USP2, ERAP2, RASA1, TGFB2, RP2, ATP6V1G2, MTHFD2, MARK4, LMBRD1, NTS, NR2F2, KRABD5, RPE65, STAT3, FBXW11, ADGRG3, HS6ST1, ACAP2, LRRC43, SHANK2, KIF17, SMIM10L2A, MUC19, SYT1, RNF217, GP1BA, ARMCX4, EIF3D, GABBR2, PRKN, TMBIM1, ITFG1, ANKIB1, STAT6, CNEP1R1, MAN1A2, PRRT2, LRCH4, ATP10D, GRIN2D, DACT3, GOLGA2, SHC1, FAM227A, ERVW-1

Column: mmc2.xlsx-Figure_S3I-Downregulated_in_High-ROS_NPC_vs_low-ROS_NPC
Genes (1973): CCNE1, SAPCD2, KIF18B, LHX2, HCN1, DDX20, HDC, MTA2, HUNK, SARM1, SCFD2, CCDC85B, ARHGAP17, LPCAT1, HAUS5, TMEM39B, LPL, RRP1B, RPP25L, SPIRE2, BAG5, ENY2, MCM3, RALGDS, RTN1, EBNA1BP2, HRH2, MAF1, EHMT1, CROCC, ZBTB2, ATP8A2, C1QBP, ZNF446, BSN, G3BP1, MRPL3, GNL3, MAGI1, CCDC15, CUL4A, TCF15, CCDC86, H4C11, BAP1, E2F8, ADAMTS20, MEX3D, FXN, UMPS, TJP2, BRPF1, MAPK7, TIFA, NRGN, SLC18A3, RNF43, AMPD3, BRSK2, APBA2, CEND1, CPAP, CCNO, ALYREF, HECW1, FBXL14, NPLOC4, MRM1, VARS1, SRSF6, HAS3, CENPV, RTL6, DPH2, NICOL1, INPP5K, CC2D2B, TTLL12, EMX1, ERI3, AP1S3, ATOH8, DNAJC9, LIME1, SMC2, PIH1D2, OTULINL, QTRT1, LRWD1, ACTL6A, OLIG3, TMEM109, TRAPPC12, AKT1S1, LIPT2, SHANK1, NR2F6, MGAT5B, PLPPR3, RAB9B, ZNRD2, SLC9C2, NACC1, NEUROG2, CDT1, SAXO2, PPRC1, CDC26, HAUS7, EFNA2, PGK1, MCAT, PTBP1, DUSP4, PAX6, SSRP1, KIAA1549L, CHUK, ZNF646, KCNQ2, TBC1D1, NOP58, LRRC45, SPEF1, CHTF18, RAI1, MATR3, DNAAF2, GABRB2, MRPL12, GEMIN4, HSPD1, XRCC2, MAP6D1, SLC38A5, PLCB3, NKAIN1, BCL11A, SUPT16H, BRAT1, TUBB, THAP7, SUMO1, HEATR3, RPA2, SLBP, MDC1, VCL, ZNF142, BRCC3, WEE1, ZNF215, L3MBTL2, STEAP1B, SCAF1, CCDC137, CNOT10, CHD3, ISLR2, PFKFB4, DHRS13, CEP15, MTRR, CLMP, TSR3, LPAR1, ZNF598, BCLAF1, SLX9, WSCD1, PPFIA4, PIGW, ERC1, PABPN1, CCDC150, TGFB3, DIDO1, DMTN, PLEKHJ1, BRINP1, AATF, SRSF9, TADA2A, CHSY1, TRABD2A, PSMA7, CHST6, FAIM, MKKS, PDGFRL, NIFK, PRDM11, CSKMT, FSD1, MCMBP, EGFL7, TXNL4B, POLR2L, PINX1, FKBP5, ELAC2, AP5S1, GPR143, SHROOM3, OLFML2B, CSRP1, LRRTM3, DNTTIP2, TPM3, AJM1, NBPF1, ANKS6, TUBG1, CNP, ICMT, ORC6, HK2, GALNT10, SURF2, MEPCE, NEFH, MEGF11, SLC33A2, FASTK, RTN2, TOPBP1, NTM, SIVA1, PHF5A, KLHDC9, NUDT15, ADAMTS19, TSPAN4, CDCA7, ZNF787, RFC5, PRIM1, LBR, LHX8, FZD8, PROK2, STK25, CDHR2, RPRML, GPR88, PIK3R2, AIM2, SF3A3, ZIC3, QRICH2, CYB5B, ZIC1, SRSF10, HPDL, LSM4, EMX2, CNIH2, FAM161A, PKM, MPV17L2, FNTB, MDN1, MRPL14, TMEM250, ETV5, LGI2, ACOT7, MREG, SETMAR, AKAP5, ZNF804A, ASF1B, PROM1, SYP, SMOC2, C19orf25, PRDX2, NNAT, ZIC4, HYAL3, LHX5, LARGE1, PHF23, SIGMAR1, SH3GL3, STIP1, SFRP2, GNG4, GMPPB, LRRC4, PHETA1, CENPO, ID2, PDGFD, SLC66A2, VDAC3, TGS1, ZNF395, DHX34, CPVL, SUV39H2, COA4, BEND3, CYB5D2, TRMT61A, TRIP13, POLR2F, SAFB, RPUSD2, CBLN1, PGBD5, TRIL, WDR5, FOXP1, SFMBT1, PRMT7, RNF166, KCTD17, WDR18, INTS5, BOP1, MSC, SPAG1, MTHFD1, PDCD6, DAG1, FOXM1, CACNA1A, MSANTD2, CASP8AP2, SYNCRIP, SAC3D1, PRELID1, EPHA7, DNAH11, ST6GALNAC3, ZDHHC16, ABCC4, MRTO4, MED11, PIERCE1, SNRPE, DNMT3B, SF3B4, ZNF180, FAM133B, FABP5, RRP36, HNRNPK, ODAD2, RRP7A, LEF1, LRFN3, LBH, RBM3, NOLC1, BTBD6, OGG1, HSPBP1, F8, ZBTB12, DSN1, FAAP20, CDC5L, EPOP, RIC8A, DUSP12, ZBTB24, SP9, GFUS, DHCR24, ZNF511, FUZ, ARRB2, EEF2KMT, PSMD7, KIF11, GLB1L2, STX18, PGBD2, DSP, EWSR1, NUP160, GRWD1, CABLES2, MACF1, ASB13, SMARCC1, EMILIN1, FRMD8, KDM2A, FIZ1, RANBP1, CITED4, UCP3, VASH1, ZBED1, UCKL1, FAM124A, CCDC177, MSRB3, ECE2, TLL2, THTPA, NXT1, ARMC9, PASK, PCLAF, SLC35E2B, AK2, POMT2, PTPN5, BMP6, SNX22, HSPA8, PAXX, DGCR2, GPR161, MYO5C, RANBP3, MTFP1, CFAP46, OGFOD3, KCNK2, MTOR, GABRD, DNAJA1, COL14A1, MRPS26, B3GAT2, GJA4, ASB16, RUVBL1, CELSR3, PMM2, MRPL57, PDK1, ITPRIPL1, TEKT4, B3GLCT, NETO2, SOX12, RIOX1, SYT5, SFPQ, NARF, C1orf35, NOTCH4, TLL1, TKTL1, ATP10A, HSP90AA1, CNDP2, XRCC3, AKR1B1, EMP2, REX1BD, POLE2, ANKRD37, TNIP1, PTMA, PKN3, CCDC57, TAFA5, E4F1, RBMXL1, PKIA, RAB8A, MYL6, LRR1, TEX261, PANX1, FADS2, OGFR, AXIN2, C2CD3, DPP10, LIAT1, TMEM115, MRAS, NELFCD, KLHL25, LAGE3, ATAD3A, C21orf58, PARD6G, CNPY1, MBNL3, DCLK3, PCDH15, SIN3A, TMEM201, TMEM240, ERBB3, USP1, TRIM27, THEM6, ZC3H12B, GFRA2, TFAP2B, HM13, GIGYF1, CHMP6, SLC27A5, TMEM140, RBM10, LZTS2, IDH2, CALM1, CACNG4, CTCF, WDR74, STOX1, SYT3, DCAF6, RPGRIP1L, DUSP9, PIH1D1, PDF, DERA, SIPA1, ADCY1, BLM, CENPW, KCTD15, SMARCD2, TMEM255A, PPIA, SULF1, TOP3A, TUBB6, ADPRHL1, SKI, GON7, FANCI, CALHM5, C11orf24, SYT4, SNRPD3, TERT, DYNLL1, SEMA4D, PDXP, RAD1, CASP6, PPIF, DUT, NFKBIE, POLE, TNFAIP8, MYH10, HSPA2, ARHGEF1, TLNRD1, CCDC102A, ADPRS, LYPLA2, DNAJC5, NSD2, GLP1R, SLA, EDARADD, SLC43A3, LIN28A, TP53BP1, DPM2, HMX1, SLC2A1, MAT2A, ZIK1, RELN, RAN, PRPF4, PPP1R14B, TLE1, RFX1, C1QTNF1, TEAD2, GLI2, IKZF1, IKBKG, BRINP2, TNC, DYNC2I2, NT5DC3, MRM2, TOMM40, FBXO46, PAFAH1B3, NRTN, EIF5, SRSF2, FOXRED2, TMEM44, FBXL6, POLR3B, DENR, NCAPH, RAE1, ZSWIM5, GRM8, TMCO6, FIRRM, ABCF1, FLT4, FANCG, SDF2L1, LIMD2, H2AZ1, MCF2L, KHSRP, SYNE2, COMMD9, DPP3, LRRC8A, CENPF, HIRA, GINS2, CDK4, TAF5L, TEAD4, GEN1, SRSF1, MSH6, MSH2, TRA2B, ZNF653, PRMT5, SLC25A19, LYPD1, BMP1, GRM5, HSPH1, GAD2, TREX1, FZR1, CAMK1, SNAPC4, JMJD8, ITGB1BP1, RALY, NFKBIA, NCAPH2, FAAP100, DYNLL2, DISP3, PTGER3, NUP88, ABRACL, IMPDH1, TIMELESS, MKI67, PPP1CA, OLIG1, ST8SIA5, SPC24, TK1, PSMC4, COL15A1, CTU2, WNT5B, HYLS1, XKRX, AAAS, PLEKHO2, MMP25, CEP170B, KCNA1, DTYMK, TMEM98, VAX1, SP5, EMILIN3, SMG5, TACC3, MAP2K1, ATAD2, THOP1, ST6GAL2, KIF4A, FAM81A, FBXW9, ARSL, MYBBP1A, PTPRO, PWP2, B9D2, TRMO, MPDU1, CCDC85C, NKD1, GLI3, SEZ6L, GTF3C6, H2AX, MFAP1, CD34, NOP14, GUCD1, HRAS, MOSPD3, PSMD14, ANAPC11, FANCL, PUS7, C8orf58, DCHS1, MSX2, TTBK1, MAPK12, DAPK2, PARK7, SHMT1, ZBTB45, BANF1, PIPOX, THAP11, CD24, HNRNPF, ING1, HTRA3, NIP7, FKBPL, CDCA4, FBXL18, ZNF747, SIRT7, MACROH2A2, ARHGEF19, WNT10B, EOMES, FSCN1, UQCC3, SMYD5, UBE2N, ORAI2, HSD11B2, DNLZ, PPP1R17, NELFB, ICAM3, FIBP, NAV1, RRM2, KIF24, CAMKK2, PTOV1, WDR4, IFRD2, FREM1, CDCA7L, RRP9, DIS3L, KCNA6, ROPN1L, EML1, EXO1, POLD3, LRRC17, DKC1, EMID1, PAK1IP1, PUSL1, MAP3K4, MCM2, FBLN1, ESRRA, TMEM165, COL11A1, ARHGDIA, MCM10, SNF8, TANGO6, LMX1B, TSEN54, MGAT1, RAVER1, PSMC5, PXMP2, ALDH16A1, TRMT6, FAM174B, ZNF76, GNA11, CDH20, RCC1, GAPDH, EGLN3, TMEM88, RRP1, COL18A1, ZC3H4, GADD45GIP1, DYDC2, SF1, EEFSEC, POLD1, ANAPC15, SMIM12, IGSF9, CD320, LRAT, RABIF, TLN2, ADI1, PLXNB1, CCT5, FHDC1, UBTF, IMPA2, TCOF1, EXOSC10, MCRS1, VSNL1, PFN1, ANP32A, CHEK1, ATMIN, SLC19A1, BCCIP, UBAP2, C4orf36, DPCD, MED20, NUP188, DDX11, MCM4, TOR3A, ZC3HAV1L, ZDHHC14, TBC1D4, NPM3, SMARCA4, MRPL41, SEPHS1, N4BP3, ZNRF1, PHTF1, CELF5, ZW10, C2orf81, MAP3K11, ZNF473, PABPC4, KCNQ3, HCFC1, FAM78A, PDE1A, ACTB, PIP5K1B, ZNF239, SCAND1, HDAC3, ANTKMT, DERL3, RHOBTB2, FAM89B, RELT, NUDT22, MEIS2, SHQ1, AP5B1, VWA1, CNOT9, ALDH18A1, KISS1R, MLH1, AARD, BIN3, SAMD5, ORC1, TP53I3, FANCD2, SPRY1, ALDOA, DGKZ, LRRTM1, DUSP26, SLC16A3, VRK1, TMSB15A, DISP2, BNIP3, UNG, NCKIPSD, KPNB1, MAD2L1BP, HILPDA, NDST1, NUP62, KCND2, TMEM198, TMEM179, SNRPC, NAA38, RFC2, PPIL2, IGF2BP1, FOXD4, TACC2, TENM3, ARF3, PARP10, PCYT1B, CD2BP2, ZNF462, MT2A, PSMC3IP, RNF126, NXF1, TST, RBM14, NIF3L1, PLXNA4, CCDC92, DDX46, SPC25, NOC4L, UBE2I, DDX39A, COQ4, PLIN2, PHB1, HNRNPD, ACIN1, TRAPPC2L, FGF18, SNRPG, EXOSC2, KIT, SORCS3, NOP56, ALPL, NAE1, TSPAN2, SLC38A4, SH2D4A, MARCKSL1, TPI1, DNA2, RHBDD3, AGTRAP, FHOD3, STAG1, RNASEH2B, CSTF2, MRPL23, UTP20, C1orf115, SLC19A3, TTF1, KDM3A, CHST2, RAP1GAP, RAB36, TUSC1, IFT70A, GPATCH4, GMDS, SNRPA1, ENO1, MTUS2, NEURL1, PPP4R1, CYYR1, MCM7, ENKD1, NOL10, PRPS2, MBD3, SCARA3, SYDE1, METAP1D, PIP5K1C, PCNX3, HAPLN4, E2F4, SACK1H, NUP85, RIMKLA, SPTBN2, PAXIP1, IP6K1, DPH7, FST, ZMIZ2, UPF1, KIAA0319, LY6E, RER1, ARHGAP31, NXPH2, DSEL, GSX1, FBN3, PGS1, NOXO1, TIMM10, TOMM5, DCLRE1A, XRCC6, CDC25A, SMIM3, KIF22, DEPDC1B, KNOP1, SYT6, IRF2BP1, HAUS1, NDUFA6, XXYLT1, UBB, DEK, ANAPC7, FREM2, MAPK8IP2, RAB11B, NUDC, BLTP2, NTHL1, DARS2, KLHL14, CDH6, PPIL1, NDUFA12, EVC2, ZFPM2, RGS19, MPPED1, LMF2, ZNF771, RGS12, MCTS2, BRMS1, TSNAXIP1, POLE3, C1QTNF2, LRP3, MED22, SIPA1L1, AHSA1, R3HCC1, SLC25A22, LIMD1, TSR1, MRPL4, PHF13, PCGF6, PAF1, INAVA, B4GALT2, CALHM2, TELO2, TOE1, MIPEP, KCNK5, UBALD1, MCM6, FMNL1, MME, PHOX2B, TBC1D22A, NDUFAF8, TLCD3A, NRXN3, ANKRD9, GLTPD2, HMBS, PAICS, SST, MYLK, RAB5IF, SPRY2, CSMD2, FHL2, ITPKA, SCN9A, DHX37, ARPC5L, NUP50, CSNK1G2, CCKBR, SAMHD1, TIMCC, H1-10, CDON, HMGB3, ISCA1, ACOT1, LARGE2, CHAC2, RSPO1, LDHA, PAX5, BYSL, STX10, TEDC2, PICK1, FLRT2, CDH24, CD247, DIAPH1, KIF26A, DAZAP1, CHRNA5, TYMS, PDGFRA, MEIS1, GMEB2, NDUFS6, SHPK, GPRIN1, CLUH, SLC25A10, SURF6, SEL1L3, GTSE1, TPGS1, SCN1A, ERVMER34-1, SAMD1, KBTBD4, NUBP2, PKIG, LRFN4, OTUB1, CSE1L, TIMM23, PTPRB, RRP12, LIG1, PSRC1, ADAMTS1, DIRAS1, DDX1, ZNF48, ERCC6L, ERH, USP5, SPHK1, CFL1, C12orf43, EID2, AURKB, KCNN1, INPP5F, RASGRF1, SNRPB, ELAC1, RBM19, ECHS1, SV2C, SPTB, RCC2, DSCC1, LSG1, C11orf68, CCNQ, DOC2A, SMPD4, LSM3, WNK2, PARP1, GJD2, CDC45, BID, CUL1, TIMM13, WWOX, NUTF2, MCM9, MAPK11, COL9A1, MRPS12, ZNF853, MAOB, ENOX2, POLA2, SIX5, ZMYND19, GPRIN2, GGA2, FBXL15, PLK4, RNPS1, DBNL, CYB5D1, CCNJ, MIX23, TENM4, NCOA5, CCNF, SOX1, PIK3AP1, TMEM237, CHD5, TAF6L, SGK1, AGTR1, ZNF326, TCF7, ABCF3, SLC35A4, ARPP21, CENPU, BTBD17, ABLIM3, OLFM1, SREBF1, GRM3, KDM2B, BMS1, ILKAP, METRN, DDX51, CDCA5, PSMD2, DNAJC7, PRR7, TMPO, WDR90, NME4, RBBP8, CALN1, UROS, PHLDB2, DPYSL5, CLSPN, CHCHD1, DLK2, H2BC9, ZNF385B, TSFM, IQCN, PLEKHG4B, ZSCAN5A, RBP1, SLC25A53, MRGBP, ZBTB14, EFCAB12, LGR5, RABL6, NSG1, SRD5A3, TEDC1, DNAAF19, KHK, DNMT1, SNRNP70, NAT10, TDG, POP5, WDR33, TATDN2, LRRC61, RMI2, OSBPL10, ARF6, SAMD14, SPDYE3, ATP5F1D, ATP5MC1, TMEM14B, ADRM1, ZNF668, SLC37A4, MYO9B, ADAMTS8, PPP5C, IRS1, PSMG3, CCNB1, RPUSD1, SMO, ZNF821, HELLS, SETD1A, RMI1, NUP153, BCL7C, AKAP1, CHST9, CACYBP, THRAP3, RABL2B, RNASEH2C, SLC5A6, UFD1, LSR, MRPS34, OXLD1, DHX33, AP3B2, ABCF2, MRPL11, MYO19, SSNA1, KIF7, YDJC, SART1, NUDT18, TMEM151B, ESYT1, LRRC59, SERTAD4, ZNF689, EPHB6, ST8SIA3, SIRT6, FGF8, PHRF1, FEZF2, GRIK1, GRPEL1, HMGA2, DGCR8, BCL11B, SMIM10L1, NUTM2D, TFDP1, LRFN1, DUSP6, FIGNL1, BAHCC1, SRSF3, NTMT1, AMH, NHP2, NUP210, C14orf132, SVEP1, NKX2-8, MAP3K14, ARFRP1, PLPP7, C1orf216, CFAP184, IL17RD, MESD, E2F3, RPIA, DMRTA2, UGT8, PGP, DBN1, CYB561A3, SERP2, HES6, SETD1B, CSK, FAR2, ZFTA, ARMH3, GINS1, TRABD, KRI1, HMOX2, TPBG, HMGB1, CORO1A, MYCN, KCNK1, PPP1R16A, PGAM1, CARS2, CHRAC1, GALE, ADAMTS9, NOL11, HMGA1, B4GALNT1, PAX3, SEMA5A, CRIP2, LRRC8C, IFT22, DHX9, NOL12, DDX23, RUNDC1, HOMER3, SIRPA, ADAT3, ATAD3B, AIRIM, SLCO4A1, DSC2, EIF4EBP2, CD101, FEM1A, RADIL, CDC123, MED16, ALKBH4, NASP, TUBA1B, CHRNA10, PPM1G, EIF3B, CYBC1, COMMD5, DOHH, EIF6, EGLN1, NUCLEOLIN, HNRNPU, ASCL1, LAS1L, MAEA, DNAAF5, TTF2, DLX5, INTS1, PRIM2, RAB15, MBLAC1, CBR3, BAG1, CENPT, PA2G4, TMEM178A, FANCC, SP8, PALM2AKAP2, SLITRK6, RAPGEF5, TMEM177, KLHL29, NCBP1, CTDP1, REPIN1, MDH1B, EN1, LYPD6, POP1, CASP2, YWHAB, POLR2D, POLA1, JAKMIP1, RBL1, EZH2, E2F7, MCM5, POLR1A, CDK2AP1, CYP27B1, ACOT2, TICRR, POLD2, HNRNPAB, CRLS1, THSD7B, IMP3, EN2, CPTP, NPY1R, CDR2L, DOK1, ZWINT, SMYD2, NDC1, EXOSC9, ROR1, DPF1, FADD, CLTB, DLGAP3, PRR22, NPAS4, LTV1, AIF1L, TBR1, PIMREG, FEN1, PGAM5, TEX10, RUVBL2, DEXI, SRRT, BRPF3, LRRC14, ZNF658, BZW1, TRMT2A, CDCA2, SLC35E3, SSTR2, TRABD2B, PLSCR1, ENDOG, TMEM74, CLPTM1, VWA7, GPI, KLHL22, APEX2, PCDH19, CHDH, INTS9, RHOBTB1, SAP30, TIPIN, RSPH4A, UNCX, LSM7, INSM2, VAX2, SDHAF2, SCN5A, PPP1R11, TBCD, DDX28, AVEN, REXO1, DOK3, AMIGO3, RLF, FAM78B, ENHO, DCTPP1, WDR76, KANSL3, ASRGL1, MVK, CYP26B1, TCEAL2, FKBP3, RNF40, FAM13B, ACRV1, STC1, RTKN, CENPN, INO80, PTAFR, MFAP2, PFAS, NOC2L, XRCC5, DNAJB1, PFKFB3, PSPC1, METTL1, CPNE4, CCND3, SERPINB8, MAP7D2, SYCE1L, CHAMP1, DUSP23, SACK1D, ELN, CAMK2N2, ZSWIM9, RFC4, EFS, TBX10, MYO1B, RFC3, DGCR6L, SLC38A10, BCL7B, POLR3H, ITGAE, HDHD5, ADM, INA, PTPRN2, TCF3, HNRNPL, EPHB4, DUS3L, KIRREL3, SLC29A4, ZNF232, SLIRP, ETV4, RBM8A, STS, GATAD2A, RSPO2, HMGN5, CCAR2, PCNT, LMNB2, SPOCK1, RBM42, FBXO41, TIMM8A, MRM3, MCOLN1, THOC6, CENPM, DNAJC11, ZBED4, ZNF112, BAZ1B, TMEFF2, COMTD1, HNRNPA0, RSPO3, SPRN, ADRA2C, MEA1, NCAPG, TAC1, PCDH10, FAM107B, CMTM1, CACTIN, IGSF21, AURKAIP1, COL2A1, LANCL2, KLHDC3, ELOVL2, BPHL, LMNB1, LRRC10B, ZNF114, HMGN2, SLC25A17, POLR2E, YWHAH, DOCK10, CALHM6, UCK2, RBM15B, TRPM3, MYT1L, GASK1A, KCNS3, SKP2, ZSCAN25, MICOS10, SGTA, HENMT1, CPSF4, HNRNPM, GBX2, GALNT12, SKA3, GHR, RPA3, TRAPPC5, GMNN, ISM1, FAM32A, ELP6, URB2, PSMD1, ITPA, B3GALT6, ENTR1, PCNA, B4GALT7, SH3PXD2B, SLC38A12, CDC37, ZIC5, PCSK2, DCLRE1B, BORCS8, WTIP, RALGAPA2, ARG2, BDH1, SNRNP25, APC2, SCYL1, ABCB1, KCNC1, IPO4, UBR7, SUMO3, HMMR, EIF5A, MFSD2A, ZNF551, RAB35, STK32B, SPHK2, TRAF2, EGR2, ARHGAP22, MCM8, CCT3, CSRP2, TEX15, C1orf159, SPRED2, SLC39A3, ETV1, CCDC124, FAM174C, C8orf82, SNRNP40, RASL11B, NELL1, CFAP57, ADGRF3, MELK, CBX2, ARPC4, LRRC26, TIGD5, DNAJB6, ST6GALNAC5, NOS2, NKAIN2, SRCAP, POP7, SUV39H1, SIMC1, RIBC2, ADGRB1, LRRC3B, CENPB, ZNHIT2, NME1, FBRSL1, METTL13, NOL6, CTXN1, UTP14A, DAXX, MYBL2, TMEM160, BIRC5, PLEKHG3, POLR3K, EME1, ANAPC2, STARD7, NUTM2B, IPO9, SLC27A4, ISL1, HMG20B, EIF4G1, MSRB1, FGF17, RCC1L, RHOT2, CCDC142, FAM53A, CNTNAP2, ARLN, NOP2, EXOSC5, ANKS1B, RAD18, SLC18A1, TXNDC17, CXXC1, CAMK2B, COL24A1, MLLT1, EMC8, RD3, ELP5, RAD54L, GNB1L, SEH1L, DTL, SYT10, DHX15, STMN3, PRKCQ, PRMT2IP, CLN6, TONSL, NABP2, FOXF1, ESPL1, PSMD3, FASTKD4, TIGD3, TFAP2A, CYB561, TNS3, KNTC1, NT5DC2, TALDO1, FAM20C, PKMYT1, CABLES1, OTX1, CDK2, CD14, SNN, ILF3, STAC, SAE1, UNC119B, SLC4A3, FANCA, FBXO5, NCBP2AS2, NCLN, TIMM8B, E2F1, PRPF19, THY1, EFNB2, LRRC3, SPON1, NPTX1, CHRNB2, IGFBP2, ITPK1, RRS1, ARHGAP39, GINS4, AMOTL1, CLK2, UTP4, PRKDC, ZNF574, TCP1, SLC52A2, PSME3, GPLD1, GRIK3, PI4KA, PPP4C, HAT1, CAPN15, PDSS1, SEMA6C, CHMP1A, GOLGA7B, PLEKHO1, GPR153, NDUFB2, INTS6L, MAGOHB, ZNF75A, RET, EXOSC6, HAUS8, TPM1, ETS2, MACROH2A1, HNRNPA2B1, NDC80, SPOUT1, POLR1B, GRIN1, BRCA1, COMMD4, POLR1G, TEK, GTF3A, BRF1, RNF145, SLC1A1, PSMG4, NUDT1, GLUD2, ZNF497, SELENOH, RIPK1, THUMPD3, SLFN13, DPYSL4, ZNF691, LGI1, NSMCE4A, EED, UCK1, NPHP4, ZNF367, HNRNPDL, ARHGAP28, CXCL12, CCDC88C, TRIR, KANK2, BOLA3, TUBB4B, KCNH5, DDIT4L, NEDD9, DAGLA, CCNE2, C3orf70, DDIAS, IFI44, TMEM121, HIRIP3, NR2E1, ABHD17A, WNT1, PCSK1, BRI3BP, CFAP410, SNRPF, APRT, SRSF7, MMP11, NREP, DDX56, ATP2B1, MED26, XRN2, ARPC1B, MED31, VIPR2, ARMC6, EIF4A3, ITPRIP, PRMT6, PRRX1, SSBP1, RRM1, UQCRQ, ZNF512B, ANKRD11, CNOT3, TRAIP, PES1, TMEM200A, NUDT10, RTL8B, PDE1B, PPAN, WDR46, RFWD3, EFR3B, HSPE1, HSD17B10, RAD51, PRXL2B, TFAP4, DNAJC30, FASTKD5, SBK1, JOSD2, SRM, CHTF8, CD9, RIMS4, U2AF2, CUX2, PDE2A, POLR2J, DBI, FBXL19, GPANK1, SLC61A1, MRPL20, HPRT1, BEX1, AMD1, FARSB, PRPF31, PSMC3, TXNL4A, INTS15, TTC9, ZNF207, KIF15, ARMCX2, UHRF1, METTL26, SDC1, SNRPD1, RNASEH2A, KIFC1, ZNF837
